Paper: PMC7368283 (part 2 of 2)
Source: Rummagene, which extracts columns of genes from supplementary tables. Genes are given as human symbols even where the study used another organism, and not in the table's order.

Column: pnas.1922692117.sd01.xlsx-Table_S1-Unnamed_17
Genes (2469): POLR3K, ZMYND12, ABRAXAS2, C1QTNF1, STUB1, UCKL1, HJV, HPCAL1, ADGRB3, CRTC2, PCMTD1, SLC25A29, ESRP2, FBXL16, CNTD1, CEP126, TMEM235, HOMEZ, FBXO31, RDH11, PICK1, SIPA1L3, ABCB10, KHSRP, PRR14, RUNDC3A, DYRK1A, LENG1, GFUS, RRP7A, ZNF568, PSMC4, MARCHF6, LRFN3, IPPK, SNW1, SLC25A46, ZNF302, TBCB, MTMR6, METTL23, SAFB, EEF2K, SKOR1, VPS26C, DRAP1, SACM1L, NR6A1, NMT1, CMTR2, SGMS1, TSC1, VRK1, SLC37A3, CHD9, PCLAF, CDK8, ZSCAN18, SULT1A2, PTBP1, TIGD1, RAMAC, UTP3, PARD3B, SRRM1, FAIM2, MED24, TRIO, USPL1, DEAF1, AHCYL2, ZNF446, TIMM23, ZNF337, PLCG2, STAM, ZNF33A, RPLP2, SLC6A15, P4HB, PRRT4, UQCC6, REXO2, AP2M1, EMSY, HIKESHI, BTRC, YY1, ANKRD50, TMTC3, OIP5, LPO, MRPS25, NRL, ZNF419, MCM7, MAFA, ELOC, STARD9, CDK5, ZNF284, NUDT13, SH2D6, NCOA3, PPP1R14B, HNRNPLL, ILF2, GNA12, EIF3D, RDH14, RPS6KA5, UCHL5, LTAP1, MAP3K14, TRMT2A, SMIM13, WDR1, VPS35L, FEM1A, SAXO6, BICDL1, SLC16A1, USP40, TTC7A, DHX37, MGAT5B, ZNF573, LDB1, NCOA2, FBXL14, GOLM1, SQLE, L3MBTL2, CAPRIN2, CGN, DAAM1, BLOC1S3, STK11, KIAA2013, FKBP2, CDC25C, ZNF17, SIRT2, UNC45B, DDX23, PDE4DIP, MTREX, YWHAZ, CORO1C, HINFP, HES6, RPL38, THRAP3, PDCD10, ZNF235, EIF5A, POLRMT, LARS1, MREG, RPS26, ENPP7, PRRC2A, LASP1, ATF1, TRAPPC13, GAP43, BRD2, MRPS31, PATL1, TMED9, MAPKBP1, RFX5, GYS1, TMEM198, PXN, KRT36, SUGCT, PRMT7, PAFAH2, SORL1, BBS12, FOXK2, EXOSC5, USP22, SKP2, NRXN2, LRBA, RAB1B, TSKU, WBP2, CADM1, PSMD3, ZNF148, ZNF181, TMEM186, POMT1, TTYH3, SMARCAL1, POP5, MAFG, ZNF329, TRIM27, SRP9, GTF2E2, SERTAD2, SEC11C, ENSA, ZNF527, ZNF200, ALDOC, SDF2L1, CDC14A, LRRFIP2, GTF2IRD2, H3-3B, RAB6A, MSL2, CGREF1, WBP4, CIPC, PSMD4, MRPL21, RAD23B, HSPA2, CLMP, FAM107B, PTDSS2, ATP4A, RAD17, SMNDC1, MRPL24, SMIM10L1, CNBP, C19orf25, MRPL51, SNAPIN, HCFC1R1, LAMC1, NBPF10, CPT1A, KALRN, ZW10, PHLDA1, EIF2B1, PANK3, SLC39A11, CANT1, UQCR10, HUS1, ZBTB18, MCM2, CD248, TFAP4, TCEA1, WWP2, DHX30, CEP128, NOTUM, RIC8B, SNRNP70, ID2, RELL1, ZNF549, OAZ1, COQ8A, CHCHD6, SNRPE, CIB1, PLXNA1, PURG, GRIN2D, ATE1, MYADM, RPTOR, IFRD2, SCARA5, NBN, EXOC5, SMIM14, ZSWIM6, TDRKH, PIK3R1, POLR2A, SAMD4B, AMMECR1L, MTA2, RAB3A, FLYWCH1, CD68, ENOX2, PRMT5, SPAST, DAZAP1, ZFP37, PNN, TIMM8B, HEXIM1, POLG, HMGN4, QPRT, ZNF460, AKIRIN2, S100A11, PPP1R13L, ZNF428, SLC32A1, MRPL23, EBAG9, CREB1, RCN2, IFT140, TXNDC16, DNAJB8, RNGTT, MYORG, ZNF500, CAND1, NDUFS3, MRPL18, EAPP, CHRNB1, SMAD6, ORMDL3, LANCL2, RNF40, ZNF283, MED16, CALN1, ICAM3, L1CAM, BDH1, B4GAT1, SP1, ZNF550, ZNF343, RNF6, GPSM3, HNRNPU, CAPNS1, OAZ2, XRCC6, DPP6, IGSF9B, RBM34, PFDN6, SYMPK, DTWD2, GPR137, G3BP2, PUF60, RELL2, EFNA3, RMP64, MPI, MMP24OS, NTMT1, ARL6IP1, ZNF692, MGRN1, PPP4R3A, OARD1, SPRY4, ZNF879, ACOX3, BDP1, WDR81, ZNF790, EFEMP2, NQO1, ATOSB, GFRA2, TBX6, DNAJB5, PRR7, SYT2, GABBR1, SMARCC2, UBE2Q1, MRPL46, COG2, HAUS1, WDR19, NHLRC3, KCNH2, ZNF112, TMEM18, BRD10, WDR89, ATAD3B, GPKOW, GPX6, ZNF605, ATL3, HBP1, STRADA, CYCS, A1BG, RBM15B, ZNF596, PHOX2A, STAU1, TNFRSF21, CKS2, PMF1, ZNF628, WDFY2, LAPTM4A, PSME3, PIK3CB, MYH9, CTDSPL2, CYB561D1, NUCLEOLIN, CDK5R2, NT5C, CENPT, AP1B1, KPNB1, PIGC, PKN1, ZDHHC14, STC2, ZNF717, NDUFB10, TEPSIN, TARBP1, SLC38A9, BARD1, POLR2E, AQP6, SPARCL1, SCML4, NRSN2, CFAP184, GSTA4, CALCOCO1, VGF, NAB2, STARD5, RABGEF1, MRPS23, ZBTB7B, LDHD, ZNF554, ZRANB3, SNX27, C11orf58, ARV1, HDGF, LRPAP1, ZNF345, ZNF354C, PPP6R1, CAST, PHF12, ZNF473, ODR4, SAMM50, GBF1, ATXN2L, GATA3, AKAP12, FAM76B, MEGF8, BTBD19, GGH, TUSC2, CLXN, IFRD1, MBD3, EIF1, LAMTOR2, LRATD1, SEC31B, ING3, TOGARAM1, RPL23A, ZNF524, ACP6, TCF12, EIF3B, STXBP3, RAB36, METTL26, ZNF668, TLE6, CFAP251, GID4, C1QTNF3, CILK1, HLCS, SPRING1, SENP7, VPS18, SWT1, APTX, UFD1, LRIF1, YWHAQ, AP1G1, SREK1, PHKB, DNAJC22, CFAP69, DNAJC12, CHPF, KMT5A, TNP1, SHKBP1, SCRIB, GLTP, CREBL2, FAM193A, RPIA, GET4, NRN1L, BCAT2, ASB6, ARHGEF12, NSG2, CEP250, PDZD2, MRPL42, FAM177A1, ZDHHC11, KCNN3, GGNBP2, CWC15, CLDND2, CYP2D7, ST8SIA2, KIN, CSNK1G3, NTHL1, TENT4A, SASS6, IRF2, RALGAPB, SLC27A4, PKNOX1, ZNF629, BLTP1, ZNF582, FAM3A, SP7, PMS1, DIABLO, FTL, POPDC2, SMARCAD1, FDXR, SCAND3, DPM3, MST1R, COA6, DYNLL2, FMC1-LUC7L2, DLG4, SLC25A19, PRMT6, IFTAP, YTHDF1, EWSR1, XRRA1, ACAD8, ING5, ZFP64, ATG2A, ZC3H4, P4HA2, PDCD4, PRKCI, TIPRL, CPSF4, RSRC2, CENPX, ZNF260, BUB1, MOB4, ANO8, PAICS, ZNF841, SCN3B, KLC2, METTL2B, UCP2, THOP1, PBDC1, RHOB, CORIN, SNX19, BIRC5, NME1, MSMO1, TREH, ZNF286A, PRIMPOL, CKMT1A, SLF2, CYTH1, ERI2, AEBP2, RGS5, ZNF79, SESN2, PTOV1, RAB33A, PTMA, MSL3, UBE2H, ACAP2, TXNDC9, ZNF837, BUB3, DNAJA3, ZNF391, CRISPLD1, C19orf81, RRBP1, SLC6A2, B4GALNT1, CERT1, ADAMTS9, NUTF2, ZNF454, ZNF850, ZNF691, ASTE1, MEMO1, GSPT1, SNX3, MRPS16, DNAJB2, MTRF1, ATP5MC1, NKIRAS1, PRKAB2, SMPD3, SLC25A25, CHCHD4, SNUPN, ITPR1, MOSPD2, HIGD2A, KAT2A, SMUG1, TERF2, SACK1D, GPBP1L1, ZNF584, BROX, USP5, RHEB, ZNF280C, IRF5, CAB39L, XKR6, STAT2, KANSL1L, NANOS2, ZNF599, LRRC74A, RPP40, DLG2, UBL3, MCCC1, LCORL, TRIM8, EIF4E, FAM120B, PEX10, CANX, ZNF169, PHF13, FAM227B, PSMD2, SERPINH1, ALG10B, CENPN, TLE2, EPN1, CHCHD3, GGA1, CLIP2, RAB40B, ZNF575, ZNF687, TBC1D16, RNASE7, C19orf53, DAZAP2, CHD8, MAU2, TMEM141, CD2BP2, DOK4, PPP1R11, HMOX1, RAB7A, ZNHIT2, GM2A, MTRF1L, TOB2, NT5E, CC2D1B, WDR43, PLCXD2, COX11, CFAP68, TMEM147, FBXO46, ZNF227, AKAP6, MTIF3, ATP5MF-PTCD1, CEP164, ZKSCAN5, FASTKD1, CARS1, LLGL1, DDT, SWSAP1, ZNF565, ARID5A, RPE, POLR2M, TUBB, PROSER3, ST3GAL2, DDX5, NKIRAS2, GPAT3, INTS9, SNX16, IRF2BPL, CFAP99, WNK1, HSD17B14, ERAL1, NRBF2, COQ2, DUS3L, BET1, GPRC5C, SLC6A6, POLR1B, DDX39B, MTMR14, HSPH1, RABIF, MIB2, CNOT8, ATR, ABCF3, TRIM26, CHMP4B, MORN3, MEIS3, PNPLA6, CLOCK, ZNF101, RAB1A, CCDC71L, TOR1AIP1, JARID2, CAMK4, ABCA1, GTF2IRD2B, TM2D2, IQGAP3, AURKAIP1, CEP152, AUP1, CRLS1, SCAMP4, SIRAL2, POFUT3, NIP7, EDC4, RAB5IF, DNAAF3, AAK1, CHRNA3, ETS1, B3GALNT2, METTL25B, ETNK1, CLDN20, CSDE1, CCDC33, TRAF7, OR1F1, CAD, ADSS2, ATP6V1F, CCNB1IP1, UQCC4, DYNC1H1, CDH23, TJAP1, STARD10, GCAT, CNPY2, DOT1L, KLF16, PKMYT1, ARL15, MPC2, NT5C3A, STAT3, CLHC1, RNF139, NXPH3, CCDC150, MYMK, CCDC191, SLC7A1, SPATA20, GRK6, ZNF48, UBE2V1, HAGH, ZNRF3, CAPZA3, PPM1L, COPE, PANK4, TCEANC2, DBN1, OR2V2, EPS15L1, HSD17B4, MPZL1, TIMM21, ASIC2, APLF, FBF1, SMN1, PITRM1, FIS1, UBE2D1, CBLL1, HAND1, NUS1, SNX22, SIRAL1, APLP2, AMN1, FAM78B, DTX2, KLHDC3, RABGAP1L, PPP1R12B, RBL2, ZSWIM8, TPRN, THAP12, MDC1, OR6S1, CDC40, ANAPC16, ELP6, UBXN6, SLC38A2, RMND5A, GCSH, PRAF2, PPP1R12C, ALG14, CDCA2, RCBTB2, IRGQ, ZNF256, PHF23, TFEB, MAMSTR, MACROD2, PRSS53, BTN3A2, EPAS1, PPP6R3, WBP1, BZW1, ADGRB1, KMT2A, KIF2C, RNPS1, H2BC26, NPTN, FLNC, OGFRL1, ZNF764, RPL7, FKBPL, RPL36, TP53I3, TCF7L2, ZBTB32, DDX20, TRAPPC2B, LSG1, RASA4B, TTLL4, ZNF285, ZNF230, APBA3, ARSI, MAZ, RPS15A, ZBTB1, PSMD8, METTL13, GART, TMBIM6, PARP2, RASIP1, ATP8A1, HSPA13, NPIPA3, GSTZ1, INPP5F, EIF2D, CCDC117, KIF20A, CCM2, DIP2A, DCLRE1C, HSPA6, TMEM263, JUNB, RBM5, COX7A2L, IPO13, USP39, CFAP418, ZNF587, NPTX1, MAF1, FAM168A, ANKRD13D, IPO5, LIN7B, MR1, PEMT, TEX10, CRLF3, DELE1, CSRNP2, P4HA1, FASTK, NANS, TMEM87B, CCDC146, SETD1A, MRPL48, SAMTOR, TEX14, SATB2, TPM1, WRNIP1, HNRNPA0, ZNF749, TNS1, EMG1, NAPA, MSRB1, MRPL50, ZNF84, U2AF1L4, FAM174C, MSI1, GBA2, RBM12, AKTIP, GIGYF2, ACSL3, SYNPR, CRKL, TMEM126B, ZNF213, H2AZ2, ALOX5AP, GBA1, AKAP8L, GSK3B, GPATCH8, UBE3C, USP20, TPPP3, TRUB2, AOC1, BUB1B, RAPGEF1, CDKL3, DBT, RIDA, DOLK, GTF2IRD1, HNRNPL, SLC16A7, ZNF71, SPTBN4, RNF10, GORAB, PGBD2, PYCR3, CSNK1D, CHD7, ACTR1A, ZNF45, KCTD5, ABT1, ARAP1, ZNF829, ZNF277, ARHGAP17, GARIN5A, OSCAR, DENND4A, RCN3, MXD4, MAD2L1BP, TSC22D2, SYNM, CYTH2, CCDC9, UBE2D3, RIMBP2, EEF1A1, MRPL38, IRF2BP2, SLC47A1, PLLP, DNAJA1, AAMP, ZCCHC24, KLF7, LETMD1, DNAJC14, MAP2K6, PPP1R15A, FH, XPR1, DGCR2, GPR108, LMNB1, WWOX, NUCB1, CKMT1B, DDX42, TRIM7, COQ10B, QPCTL, CYP20A1, PLA2G6, MKNK2, CNOT11, DXO, PDE11A, CTNNBIP1, WDTC1, P3H4, TIMM13, BBS7, FIRRM, PIP4K2B, LIG1, TYW1B, PHKG2, ASXL1, OGA, SLC30A1, PRPF19, EIF2B5, SYNCRIP, UGT2B4, BAK1, SNAP23, TEX44, EGLN2, MAPK8IP3, ZNF774, KMT2B, ZNF449, FAM78A, LYSMD1, RPL13, SIRT4, ARHGAP26, SLC71A2, KBTBD7, HNRNPUL1, DGAT1, RPL18A, BMS1, E2F3, OTUD4, SPEF1, CIP2A, KBTBD8, APH1A, ZNF335, ARHGAP33, HES1, GLG1, GALM, UBAC1, ARHGAP5, SNRPA1, POLR3C, IRF2BP1, MTUS2, IST1, METTL15, RGS9, RAMP1, ZNF26, SOX4, EVPL, TXLNG, ZFP28, MAP3K3, ELAVL3, MICOS13, TTI2, SCO2, RALY, ETV4, PRTG, ID1, CLK3, STIL, ALDH1L2, THEM4, CCDC18, RBL1, PPARGC1B, ZC3H12C, PRSS22, NUCKS1, COXFA4L2, ZSCAN32, ZNF74, TEF, KIZ, NKTR, ARID4B, LCLAT1, ZNF32, RPS19BP1, LMTK3, CCDC163, ZNF513, SPTLC2, ODAD3, SLC50A1, GATB, ARRDC3, PPCDC, BICD2, CCDC12, SRRT, SERP1, TSACC, CERS2, TIMM44, DNAJC18, PGM2L1, ZNF444, POLN, ZNF682, DNAJB1, ARPP19, IQUB, KCNG4, TTBK1, ZBTB22, SPSB2, RNF225, IGLL1, HNRNPD, SSR1, KATNB1, TMEM108, UTP11, SIN3A, PICALM, TMEM132E, PCGF3, ELOB, METTL8, PCBD2, MTMR12, ROGDI, RFC3, PRPF31, NAPB, DUSP12, PRMT1, BRD3, DNAJC27, DPM2, ALK, SLC25A33, FOXRED2, C19orf67, DNM1L, FEN1, C11orf65, TBC1D23, ZNF420, APBB3, SEC61A1, PLEKHF2, PC, ZNF768, MLEC, ZNF180, TGIF2, OPA3, SNRPD3, MTM1, CNIH4, IQSEC3, STK25, MYL5, XRCC5, WFS1, LSM14B, FOXRED1, RHEBL1, ZDHHC17, MED15, SIVA1, ZNF37A, OGDH, MRPS33, MAX, SLC27A5, PHTF2, NPRL2, LPXN, ZNF548, MCRIP1, TMEM63B, THAP4, TLE4, EEF1A2, PCIF1, ASGR1, EVI5, AUTS2, GCDH, RABAC1, SREBF2, TNKS, TMEM160, CLK1, DDI2, DDX50, PPM1K, PAK2, AZIN1, HRC, TCEA2, PAF1, BANP, NOL4L, UQCC1, DIPK1B, USH2A, ARMC9, ZNF416, EEF2KMT, PPIP5K2, MRTFA, MGST2, GPR39, DYNC1LI1, TTC8, DOLPP1, SIX2, MED12L, AMPD2, ADO, CCDC90B, CKS1B, SMAD4, TBC1D10B, CDC6, RAB5C, SGTB, VEZT, RPS13, RFC2, ELK4, VDAC2, KIF20B, CHD6, DBH, ACER3, GATAD2B, ZNF30, ATP1B1, SLC35H1, FRYL, KCNC3, ZNF2, DIDO1, TPPP, ZNF770, C1orf159, WASHC4, PDAP1, BCKDHB, CIRBP, CDK2AP2, CSNK2B, TUBG2, CRK, GRSF1, ROBO1, KCNG1, TRIOBP, ATP1A1, KBTBD11, GOLGA5, ZNF318, AGAP1, DEGS2, TSSC4, GHDC, POLR2H, LETM1, C19orf47, CYB561, SERTAD3, ATP13A1, NBEAL1, DPF1, LUC7L, BTG1, VAMP7, CEP135, PIM1, NDUFB6, SMIM15, TBX20, TNPO2, ANKRD39, ABHD2, DCUN1D4, CWC22, AHCTF1, GRN, DCTN4, PIERCE2, SCAF11, TMEM39B, BOD1, FSIP1, ARHGDIA, CLPB, TBC1D2B, ATXN7L2, COX20, ZBTB38, IPO4, RNF7, MAN2C1, PSMG1, RELT, INSIG1, CFAP20, CDC25A, TMEM245, UACA, INPP5B, GSK3A, WDR74, GPT2, RPS12, C4orf46, EIF5A2, RMDN3, SEL1L, ZNF529, PEX12, KRI1, PIGP, ATAD2, RALGDS, TPX2, RANGAP1, EIF2AK1, SUCO, CNOT1, MYT1L, ENTPD7, CHST15, ADGRF3, EPHB3, RAP1GAP2, EIPR1, ATM, PLK2, PACRG, SYT3, SNAPC3, EI24, PDXP, LRRC24, C2CD4A, SBK1, DDIT4, RNASE12, ATF7IP, SF3B1, KAT6B, TSEN34, ZC4H2, SDCCAG8, NADK, ZNF239, AAAS, MRPL19, ERF, TRIR, ZNF569, TOMM40, UBTF, PDCD6, KRR1, IGF1R, ZNF263, MAN1A1, RXRB, PRSS16, CDK5RAP3, SBNO2, UBE2W, H4C8, SLC17A7, MAN2B1, CHMP5, C12orf57, UTP18, GABPA, CMAS, GRHPR, OCEL1, RUVBL1, EDEM3, CAPN10, NFXL1, LRTOMT, VCL, BORCS8-MEF2B, PGK1, WDCP, LARP4B, SYNPO2, ANKRD54, RFC5, KCTD21, TTLL1, ARFRP1, PI4K2A, RERG, WAPL, RDH12, ATG4A, SLC25A36, HACE1, GPHN, IER2, BIN3, TP53BP1, BMPR1B, NECTIN1, LYRM2, NICN1, ZNF417, TMEM107, PGAP1, PTPRH, CCDC57, HOOK2, BCORL1, XKR9, FNTB, PMM1, ZSCAN22, UMAD1, YIF1A, NEDD8-MDP1, RUNX1T1, L3MBTL1, TOR2A, HDIP1, FMNL2, SOX12, BBLN, ADGRG1, ZC3H11A, PLEKHA1, POLR2J3, ZNF586, NABP1, TIGD4, SYT5, RPL41, PPIB, STX12, FOXN2, ZNF354A, ATOSA, IFT122, PSMB3, RAD50, RLIG1, RTL5, SNX1, PURA, ZFP90, HAND2, ARL6IP5, PHB1, CDC27, ALDH16A1, CELF6, ACADVL, SF3B6, MRPL20, B9D1, SAR1A, KLHL24, AIRIM, IRX3, IZUMO4, CARTPT, DDIT3, ESCO2, LYST, COPS7A, PER2, ZBTB20, FTSJ3, SESN1, ODF1, TBC1D2, KIT, MRPS27, RPS19, UPB1, CMPK1, TCAF2, NBPF14, PELI1, MSH2, PHLPP1, TFG, CORO2B, LRRC28, PPP2R5C, HSPE1-MOB4, PTPRS, LZTR1, AP4S1, FAM222A, NUMA1, GPR84, NEURL4, MTMR3, RALBP1, MRPL45, GTF2A1, CEP97, ERP44, C12orf43, FAM53C, PABPC1, RFX2, CHEK2, METRN, SF3A1, DLAT, CDV3, ZNF184, RBBP5, SLC2A6, WARS2, AIP, MEF2D, NUP205, TAOK2, DROSHA, EXTL3, XRN1, VTI1B, HYKK, FLVCR1, RPGRIP1L, TUB, POLR3E, FNDC9, ZNF782, RAB3C, PNMA8B, PCK2, PSKH1, SUPT5H, ZNF736, UBAP2, ABCG1, ZNF684, DTNBP1, LAMTOR3, DHPS, ZNF8, RPL13A, GEMIN6, GON4L, PPP1R15B, CREB3, CSTF3, DNM2, GNB2, RBP1, ABCC5, PEX26, GARNL3, CCDC85B, EIF5, BRD3OS, PAIP2, AHSA1, ENTREP3, AGA, DMXL2, TMEM102, LRP6, HDLBP, HSPA5, KIDINS220, ATP5F1D, NFAM1, CLEC16A, DNAH17, ZMYM5, SAP30, RPS23, ACTR3, ARMH1, OS9, ABCB8, KIF14, ASNS, JTB, ZNF155, DPH2, BCL9, KIF26A, MED11, GTF2H4, TSTD2, LIFR, HDGFL2, TARBP2, PIP4P1, DPP9, MORC3, NDUFV3, TNFAIP1, ARC, XPOT, RPN1, LMNA, FER, CALM1, TEDC1, SCAMP3, DHODH, SPEG, PSMA6, ZUP1, CRY2, PTPRN2, PTGR2, BIVM, TNRC18, IGSF9, ZNF354B, MACROD1, ZNF224, SLC19A1, PABIR1, PABPN1, NDUFA11, UBALD2, SLIT3, ABL1, ACACA, ECE2, GOSR2, SUV39H2, DCBLD2, NR2F1, ABHD12, ZBTB7A, MDH1, MRPL54, ZNF433, CLEC11A, CEP162, KAT7, NOS3, CCNT1, CCT7, RPS2, MTTP, GRWD1, HEY1, FTSJ1, AP2S1, KIF3A, KCNK9, PSMD11, RGL2, SLC6A19, ZNF140, AKAP8, MTX1, PIGW, THAP11, CTF1, TBX3, ZNF385C, KLHL8, POMZP3, ZNF875, CHD4, RASA4, SIK2, SHF, NPM1, PER1, REXO1, ACLY, PIGU, MMAB, UBR2, ZNF839, CCDC188, WNT10A, SOCS5, NAV1, BCDIN3D, GINS3, MNT, ALG12, ADARB1, DCAF1, HEATR6, NOTCH3, IRF3, AHCY, MITF, ALKBH8, MTHFD2, EIF2B4, BAHD1, CSE1L, SH2B1, KATNBL1, CAMTA1, PPP1R37, TRABD, MXI1, KCNQ2, ELL, PLEKHO2, AP3D1, C12orf76, MRPL33, ZNF223, RPS21, NCLN, PI4KA, LTA4H, ITSN1, COX14, RAC1, FSD1, ATG14, SLC25A32, EMILIN1, TMEM127, SF3B2, ZNF583, MTURN, STARD4, SPATS2, KLHDC8A, HMGN1, M6PR, YIPF3, FANCC, VPS50, SART1, GGA3, MOB1A, CFL1, INO80, MYL6B, BRMS1, TRIQK, SULT1A1, CBX8, SUSD3, CDH8, AGFG2, C6orf52, IGF2BP3, CRACD, CNOT2, IMMT, ARMC5, MTR, CALR, RNF168, SLC22A4, CHKA, CERS5, CASTOR1, FCSK, ANKRD17, TRMT61B, HDAC6, SIRT1, ZBED8, CAVIN1, PARP16, PRELID1, CNOT4, LUC7L2, ZNF133, DGCR8, DARS2, DMTF1, STIM2, PAFAH1B3, ASPHD1, NUDT9, PEPD, KIAA1191, FAM133B, VASP, GDAP1, PSMB10, LAMTOR4, ZNF268, ZC3H10, LIN54, NOL11, NOC2L, IDH3A, GRK4, KEAP1, ZFR, THTPA, VAMP1, ZNF287, GPBP1, NDC1, SFR1, ADGRL1, PEAR1, CISD2, AGBL5, ASXL2, NEMP1, GOLGA2, BARHL1, RAB39A, ATN1, RMDN2, EXTL2, MLKL, ORC4, NTAN1, CBR4, GAN, C8orf44-SGK3, DDX51, PDE6D, SLC9D1, GFRA3, SKA2, CAMLG, IK, ALDOA, NHLRC4, GALK2, KCTD2, HDAC9, AP1S1, ZNF383, CBX5, ZSCAN5A, LRRC37A3, ZNF776, PES1, DNAJC17, SLC30A6, SETD3, TNRC6C, HFM1, ZNF136, MAP3K10, ZNF91, PDE4A, BOLA1, ZNF574, MAP2K3, SAC3D1, ALDH6A1, MMD, SND1, HSPA1A, MORF4L1, ARMH3, CHAC2, ZNF451, NPL, RUMY1, NAP1L1, TGDS, HSBP1, TBX2, PTMS, SRCAP, TUBB4B, PLCB1, PTGES3, INTS3, HHIPL2, SLC39A10, MVB12A, KBTBD6, SPEF2, TOP1, MADCAM1, RAB10, SNX11, MED27, LRIG1, SLC4A3, PPP2R5B, ZNF331, RNF166, CNGA4, KLF10, EOGT, SMIM30, TMEM97, TUBGCP3, EIF2S2, ARHGAP12, REV3L, CDK4, CEP89, H2AC8, MRPS14, DENND1A, AKR1B1, CRY1, PRPH, NUP153, CYB5D1, ZNF706, ZNF461, HNRNPR, USP36, SH3TC2, CLP1, NUTM2A, ACTR6, CYLD, MEGF9, SMIM20, AFMID, B3GNT3, PTPA, TPSD1, DERL1, LMNB2, COX7C, PALS1, CARM1, AP5S1, TRIB1, ATP6V1C1, SLC15A4, EMP3, EIF3CL, FBXO10, TMEM217, TRMO, ASPSCR1, CDK19, DNAJB6, SMIM7, TIMP2, LNP1, POLG2, FABP6, TPGS1, INTS14, PUSL1, S100PBP, CTDP1, ATP6V1H, CACNG7, FKBP15, C6orf62, PYROXD2, PPP1R3E, GGT7, CSNK1A1, ODF2, MROH2B, PHF3, COPS4, RNF44, WRAP53, FAF2, STPG2, FOS, ZNF83, TRIM38, VAPA, FBRS, IRF9, GTF3C2, C2CD3, INO80E, NDUFS7, RC3H2, CCDC14, IGFLR1, GNGT2, ELF2, CBX3, RETSAT, CEP112, DNPEP, XPO6, TTC33, CASZ1, NABP2, NDUFV1, TAB1, PARN, ZCCHC8, DYNC1I2, SRRD, RB1CC1, SHANK2, FBXW11, ST3GAL1, CACYBP, ASF1A, ERCC1, RAB29, PNKP, DDX1, TUBB3, PPAN, ARL2BP, NR1H2, STN1, REX1BD, SLC38A10, HJURP, SGF29, EDF1, ALG3, POLE, RBM12B, RAB33B, KDM2A, PDLIM3, AP4B1, STRADB, BOD1L2, EEF1B2, POC1A, TAFA2, MINDY1, ZNF24, KBTBD3, DESI2, PTRHD1, ZNF226, CNOT3, IZUMO1, NEU1, SRSF2, FKBP5, SLC29A2, ANKRD18B, LGMN, NDRG1, UBE4B, NEFM, BCKDK, NOS1AP, BRMS1L, HDAC8, SNAPC5, MPHOSPH9, TIAL1, SULT1A4, SLC20A1, SIRT6, ADAM17, CTCF, CASK, APOBEC3A_B, SELENOH, RIMOC1, ZNF530, GPX4, KLHDC10, ZBED11, HERPUD1, UBE2S, FAM216A, RAB11A, SMARCD2, TAF1C, LY86, RGS8, SAPCD2, PRKCG, USP6NL, SDE2, HECW2, TBC1D31, NPHP4, ERCC4, ORAI1, ARHGEF11, DDTL, PDPR, WDR12, YPEL1, EIF1B, SLC35E2B, LIPT2, NXF1, C16orf95, RPS6KB2, PPP2R1A, MAML1, MYO9B, DNAJC5, TRPC4AP, CCNH, DERL3, SULF1, ZNF808, PIEZO1, KRABD3, NUBP2, RBM20, ZNF814, FEV, RSBN1, BRSK1, MEN1, CSPG4, POLR1A, PA2G4, PIBF1, METAP2, ZNF891, TMEM11, C9orf85, UPF2, ABLIM2, TRAPPC2, SLC25A53, EXOSC8, FARP2, STRIP1, ATP5PO, CCNL1, FBXO9, ITGAE, ABCF2, PPP6C, ACBD6, CIAO2A, BICRA, CLDN12, KPNA1, PJA2, NGFR, CLK2, TOR1A, EAF2, RIMS3, CUL3, E2F7, P2RY6, TMEM50B, KPNA2, DYNC2I2, TAF13, KRAS, ENAH, SLC25A42, KLHDC4, MUTYH, DNTTIP1, DYRK1B, DHFR2, KAT8, GUK1, MEPCE, MTSS1, HMCN1, SAMD12, SNTB1, ZSCAN20, ZNF606, CDC42EP4, MZF1, PCSK4, EPRS1, RALGAPA2, DMAC1, ARHGEF1, PHF1, LIN37, USP3, GSR, XPO1, RUMY4, CBX1, XPA, SLC7A5, ING1, NRDE2, AGPAT1, ARHGAP39, PAPOLA, RNASEH2C, USP48, NFATC2IP, DIMT1, PYGB, SLC28A2, PDIA5, CCDC159, HAUS6, SPHK2, NOLC1, ZFYVE27, HEXIM2, ARL4C, NCOR2, TMEM109, EID2B, ANKRD11, FGFR1, FDPS, MAP3K12, CFAP73, CPPED1, NDUFS8, APOBEC3G, YWHAG, DNAJB12, MGAT3, CHRNB4, DDX59, RRM2B, SFXN1, MTFP1, CALR3, ATG4C, PCM1, PHF21A, KIF21A, DAXX, SCAF1, CCP110, EFCAB13, H1-0, YPEL5, STAG1, RAD52, CAPZA2, CPEB3, GSE1, SMG1, SYNRG, ATL2, MAK16, GTF2I, TRAPPC3, HNRNPH3, TMEM106B, CBX6, CPOX, TMC4, GCLC, SERBP1, PDIA4, NUB1, CPAP, CCL17, POM121C, TIMP3, ZNF414, TOB1, DBP, ZNF358, PPRC1, NAA60, DSTYK, MRPL34, TLE3, CROCC, TMEM115, FBXL13, CDON, PGP, ZFYVE1, HAAO, KATNAL1, ENY2, RUBCN, CTSE, CA11, SKIL, DBNDD1, VPS25, CELSR1, WNT11, ZXDC, E4F1, CHGA, ZNF280D, TROAP, IFT70A, SQSTM1, KIF26B, TMEM150B, LAMP1, TFCP2, DEPDC4, SF3A3, PUS3, CARS2, CYBC1, ZNF221, PRR16, SETMAR, DNAAF2, SLAIN2, JOSD2, SCAMP2, SLC25A6, KLF13, CHIC2, SNX5, EML6, SGO1, HIP1, INSM2, KIFC1, ETF1, IER5L, TIAM1, TSPAN9, SF3B5, TMEM259, PARD6B, MAP2K7, HSD17B12, RAB8B, TMEM143, TSNAXIP1, PLEKHA4, JUN, ICE1, DLL3, ZNF276, FBXL19, JMJD8, LRWD1, ROBO2, N4BP2L2, CLDND1, MFN2, RPL6, PDP2, IBA57, KLHL29, ZBTB8A, UNC5C, DNM1, ARL6, GTF3C5, RARA, AAMDC, SMIM24, DFFA, DCXR, ZFP1, EGR1, PDE3A, RPS6KC1, FYCO1, MRM1, RBM6, GAPVD1, BABAM1, SLC35B4, PPM1B, C2, RSPH1, TALDO1, LSM10, PNPLA8, RPP21, RBBP9, IRS4, MLN, UBALD1, SRF, CTU1, C9orf43, TMEM214, TIMM22, HIF1AN, CAMKMT, FSCN1, ZNF121, CCDC190, GTPBP2, EPS8L1, CLINT1, SEC61B, PEX2, TDG, ANG, FAM163A, ZCWPW1, KLF9, TMEM14C, SEC31A, PPM1A, GMCL1, FCHSD2

Column: pnas.1922692117.sd02.xlsx-Table_S3A-Feature_ID; pnas.1922692117.sd02.xlsx-Table_S3B-Feature_ID
Genes (490): WDTC1, IGF2BP3, CLIP2, PCLO, JUN, PTPRS, EIF2D, RUFY3, PCDH7, RAB39A, LRPAP1, PTN, IGSF9B, DZIP3, SOCS5, USP3, ZFHX4, ASL, TENM3, PUS3, LUC7L, ARMC9, MACROH2A2, SCHIP1, WDR1, NAPB, P4HA2, ETFDH, ALK, KLF4, DPYSL3, ROGDI, RAB3A, TMEM143, MECOM, TMEM108, CMPK1, COQ8A, NRIP1, TMEM160, TLE3, POPDC2, AHCYL2, PDLIM3, HES1, TIMM22, PSMD11, RPIA, FBF1, CCDC18, FBXL7, SNAP91, KBTBD7, PABPC1, SLC16A7, PNPLA3, SNX1, VGF, NPTX1, GID4, FOXN2, UNC5C, HS3ST2, ABCB8, MAN2B1, RAD51, MPHOSPH9, ESRP2, SERBP1, DCBLD2, CELSR1, ARV1, NBPF10, GPR137C, PHLPP1, CCDC71L, ADGRB1, CENPX, RELN, PROX1, TMUB1, TRAPPC3, EEF1A2, RIMBP2, GALM, VCL, DIABLO, SESN2, DBH, MTM1, GPHN, IRX3, LSM10, GNAI1, SCN3B, SNX3, FDXR, KCNB1, SEZ6L2, FAM76B, USP48, ARAP3, ALCAM, SLC6A2, PELI1, ARPP19, RELL2, MARCHF11, DNAAF2, GAP43, ETV1, MPI, GMPR, GTF2I, RERG, RBMS3, CCNL1, DEAF1, SRRM3, RPS6KA5, TUB, CGREF1, SMIM15, APBB3, FOXA3, PSMD10, FOSL1, TCEA2, EMP3, IQSEC3, KCNQ2, DNAAF3, CBLB, USPL1, ABHD8, ZNF554, PREPL, GM2A, DNAJB5, SNAPC3, PCK2, FKBP5, NEFM, FAM163A, RALGDS, KIF21A, C2CD3, ACAP2, PCDH20, MYCN, SLC39A10, SIX3, TYW1B, MED11, BDH1, MEMO1, PGAP1, VRK3, KIZ, SLC24A1, GDAP1, NUB1, PANK3, SYT5, TMED5, ATOSB, TNFAIP1, ZFPM2, SHISA3, DPF1, GPRC5C, LCLAT1, ELAVL3, ZNF770, DERL3, CACNG8, SLC10A4, STARD4, RUNDC3A, MRI1, HDAC6, SPATS2, NRSN1, TRAK2, EVI5, CHRNB1, SPCS2, HDAC9, RETSAT, CHRNB4, TROAP, PDE3A, XPR1, TRAF7, RDH10, CRISPLD1, RAB34, BCL2L12, ZNRF1, POMT1, GYS1, KNTC1, PPM1B, INSM2, TOX, CDK5R2, FAIM2, ESRRG, PDE4D, ANKRD44, SHANK2, EMILIN1, SHF, KHK, CERT1, CAVIN1, PRRT4, TRIM2, SRCAP, CCDC117, CRACD, DIS3, MRPL19, ASPHD1, IPO13, YWHAG, HAND2, SWI5, RAB3C, FAM89A, SEC14L2, KIF26A, IGSF9, DTWD2, DBN1, ZNF354C, LDB2, RPL23A, ITGA1, PLPPR5, SOX11, SYT11, THBS3, ZBED8, IRF5, CDH8, RRBP1, CEP44, SMPD3, AKAP6, TTLL1, NALF1, CLMP, SEMA6A, DMXL2, L1CAM, ITFG1, PLPPR4, PPM1K, FYCO1, FGD6, ARHGAP31, ADGRB3, SULF1, CD248, MFN2, MEN1, LIMA1, SSBP2, NECTIN1, BMPR1B, S100A11, STX4, RPP40, HEY1, ZNF605, KIF26B, RGS5, SYBU, GSE1, TTC3, PTPRN2, ZBTB1, STUB1, MEX3A, HSPB8, DPM3, NOTCH2, EXTL2, AKAP12, MMACHC, CYB5D1, TRIP10, GPAT3, TBC1D8B, ANO4, UNC79, AZIN1, RBM20, METTL8, CRLF3, STMN2, PMS1, PLA2G4A, MAP2, SYT3, FCHSD2, TTBK1, CYFIP2, ZBED6, CYB561, FEV, ATOSA, FAM78B, MCM9, CENPO, NR6A1, GSK3B, LRFN2, ADAMTS3, WWOX, PHLDA1, TIMP2, EIF3J, IBA57, SULT1A1, P2RX6, SESN1, MSMO1, PHOX2A, BCORL1, SLC45A3, ARHGAP39, SLC25A19, ACAP3, EML6, IFT122, KLF7, TMEM198, NABP1, WNT5B, HSPA1A, YWHAQ, TPM1, EVL, EMB, BCAS3, NDRG1, TCF12, PRR7, RBM12B, MAP3K12, HSPA2, ACP6, SIRT2, TMEM161A, CHRNA3, DNPEP, SERINC5, BICDL1, GMCL1, ARL6, IFT20, LRIG1, ABCC5, FAM107B, SLC35E2B, SELENOT, HNRNPH3, B9D1, NOP14, COA3, BIVM, DELE1, GRIA4, CSRNP2, HMGB1, PCLAF, CBX5, RAMP1, ARRDC3, ATG2A, SERPINE2, KCNH2, TMEM11, MAF1, SHROOM3, ERAP1, TRPS1, CTNNBIP1, CPNE8, DFFA, RALY, THAP12, MYH9, DCUN1D4, ORMDL1, CNTN1, ADAMTS7, INPP5B, HERPUD1, TSHZ2, CBFA2T2, GAB2, PIEZO1, PAK2, TCF7L2, IER5L, RAB8B, RRM2B, IRF3, GRIN2D, RSRC1, SACK1D, NDUFB10, ZNF280D, TMEM109, CLEC11A, RNF168, ALDH6A1, TRIQK, CALM1, NQO2, CEP170, AP2S1, TSPAN9, SPRY4, P2RY6, ARID5A, HMCN1, ZNF704, ESCO2, MBOAT7, DNMT3A, RGS4, SERPINH1, BLOC1S3, TMEM256, HPCAL1, NAV1, CAB39L, KATNBL1, SPEG, PCOLCE, RNF44, CHRNA7, RAB29, PICK1, MEIS2, RIMS2, NOL4L, IRS4, TMEM132E, PHF13, GARNL3, EYA1, CAMK4, ST3GAL2, MYT1L, MOB1A, TP53BP1, HYKK, PANK4, HOMEZ, CSPG4, ISL1, SLCO3A1, ZFP90, CIAO2A, POU3F2, RAB30, FABP6, RFXANK, VGLL3, MAML3, TMEM102, TMEM145, TTI2, BCHE, UBALD1, SHC1, TSEN34, SLIT2, PPP1R16B, ICA1, STRADB, MTRFR, RTN2, SMYD3, NDRG4
